Paper: PMC8184796
Source: Rummagene, which extracts columns of genes from supplementary tables. Genes are given as human symbols even where the study used another organism, and not in the table's order.

Column: 41418_2020_710_MOESM2_ESM.xlsx-Feuil1-Supplemental_table_1_List_of_the_331_genes_regulated_by_FBXO32_silencing_216_down-regulated_115_up-regulated
Caption: on the molecular mechanisms involved in the modification of migration and proliferation induced through FBXO3**2**  supplemental table 1
Genes (312): CDK6, COMMD2, LAMP2, SAR1A, SPRR2A, NDUFA5, UBE2J1, UQCRB, CCNJ, ALG5, RPIA, MGAT2, KMT5A, KLF9, BMP2K, SLC25A13, PLS3, TMEM134, UHMK1, GPR19, PI15, ATP6V1C1, TSPAN33, MBD2, MT1E, HSPB8, GRK3, OLIG1, TBCEL, R3HDM2, INSIG1, NCALD, ANO6, OPN3, IL17RD, TRPM1, SPRR2F, GNB1, TMEM177, ST6GALNAC1, MOB1B, TMEM167A, NAPEPLD, BLMH, SENP3, DPH3, MYL5, PDHX, NT5E, RFC5, GALNT3, GALNT2, IVNS1ABP, BRME1, CHD9, VGF, CILK1, NREP, MOB3B, MINPP1, TRIM11, DNAL4, CASTOR1, ETNK1, SIPA1L2, GSKIP, NDST2, EIF5A2, ABLIM3, RIDA, STING1, ID2, TPM3, HMBOX1, SPOP, GATAD2A, SLC35F5, SRXN1, PIK3R2, AMMECR1L, SLC6A8, VAMP3, FBXO28, SPIN1, NDEL1, PPIP5K2, C6orf120, REV3L, ARFGEF1, CDC42SE2, MAFG, RPL27A, GMIP, RBMS1, IPPK, YAP1, TMEM245, PPP1R2, IPO7, BLOC1S6, INF2, ID3, FBXO32, RHBDL1, POGLUT2, FAM234B, PCTP, TXNDC5, IL13RA1, BTG1, TMEM64, RHPN2, KIF23, ARL4C, NRAS, TBC1D1, ECHDC1, SMARCD3, CORO1C, ASAP2, PRKCE, METAP2, LY96, RAP1GDS1, SLC25A40, HSDL1, CCNA2, REEP5, GHDC, NAA60, UCN2, RNF38, PDS5B, STX3, NUMBL, IL6R, C2orf69, SMIM13, CRELD1, RAB11FIP1, ATP5MC3, TPCN2, SPRR2E, NSD2, MYO1D, OBSL1, ARHGEF17, NIPA1, MAGEA10, RBBP4, PLSCR4, SLC25A24, NUP133, PPP6C, FMR1, NFYA, TDG, PANK3, WDR81, CMTM4, ABCB6, PSMD3, TSPAN6, NONO, MRPS27, MPI, SLC7A11, CCSER2, DNAAF9, PANX2, GPD2, CORO2A, SMAD7, MTMR2, CALML4, TMEM187, NUP98, RASD1, CDC50A, GPR137B, NFKBIA, NQO2, MT1HL1, TEX19, TEX30, SLC67A1, TGFBR1, SLC9A8, AP1G1, BTBD7, ERVMER34-1, MIPEP, IFT54, METTL16, JAZF1, FZD6, DNAH11, HMGCS1, HIVEP2, ONECUT2, ABCC5, PAG1, GPR137, CXCL1, BCL7A, RUNX1, C19orf12, PFKFB4, ACTR3B, KAT2B, WRAP53, DEXI, AHNAK, CADM1, MYLK, PHTF2, NUAK1, PDHB, SYPL1, ARHGEF26, CMTR2, FAM78A, MICALL2, DDX1, FHOD3, C11orf96, SLC7A8, CD44, RCOR1, GNB4, CNOT6, B4GALT5, BRWD1, IER3, CDCA7, NCOA7, HNRNPK, S100B, TRAPPC10, IFFO2, HS3ST1, GOLT1B, MCMBP, MEX3C, MIGA1, ATP6V0A4, NFKBIZ, WDFY1, ZDHHC13, DENND6A, XPR1, RHNO1, MAD2L1, RHOB, KLK6, COPS2, TAF12, GNG10, CUL4A, C4orf46, ARL6IP1, EIF2S2, PIP4K2A, LRRN4CL, RHOQ, PXN, TENT5A, C3orf18, HDAC3, MAP3K2, ADCY9, SLC19A2, TMEM63A, PHC3, VMA22, NLN, OXSR1, ARHGAP4, BAIAP2, SF3B5, ITPRIP, ASPNAT, FLNA, ACSF2, STAT6, ZWINT, CHERP, SPTSSA, SYNC, ZNF264, WWC3, GCSH, QSOX2, CHST13, CASP7, PPCS, SLC4A7, SNX4, CPOX, P2RX7, CCSAP, ERP29, MRPL17, MLX, HYCC2, DYNLT3, TFF3, RCHY1, GNPTAB, RAB11FIP3, IP6K2, ASB13

Column: 41418_2020_710_MOESM3_ESM.xlsx-Feuil1-Supplemental_table_3_List_of_the_peptides_identified_by_mass_spectrometry_in_two_independent_experiments
Caption: As FBXO**3**  supplemental table 3
Genes (210): PNKP, SERPINB6, MRPS5, CLPX, SUPT6H, GTPBP10, COPS6, PSMD12, TOR1AIP2, MAD1L1, NAMPT, RPL29, NAGK, PAK2, TTLL12, MACROH2A1, USP10, FAF2, TRMT1, GNA13, SMU1, FARSA, DDX24, MRI1, TUBB2A, OSBPL9, MORF4L1, SMARCA4, PRIM2, TOP2A, NIBAN2, MRPL37, CNOT1, CUL4B, PDLIM5, SMC4, ACOT9, COPS3, CKAP5, TSLIG3A, IDH3B, HMCES, TIMM44, CRNKL1, LTA4H, C5orf22, BABAM1, TUBB3, NOC4L, RRP8, NUP88, MSTO1, CARM1, RCN2, PRPSAP1, ERLIN2, LRWD1, GMPPA, TBR1, MPI, HSPBP1, APPL1, STT3B, UTP20, CLIP1, PAF1, USP11, ACO1, PPME1, TBCE, TUBGCP3, IGF2R, CSTF3, GIGYF2, OGA, USP48, NUP107, VPS16, SMARCA5, METTL2B, SAMHD1, CDK11B, MAPK3, PSMC4, CPSF1, RSL1D1, DYNC1LI1, AGL, GNL1, TRMT2A, TEX10, KRR1, SAP30BP, ACACA, PLEC, DHPS, SMARCD1, EIF2B3, NSF, U2SURP, MSH2, DPP9, NUP155, TSG101, CUL4A, FBXO32, VPS26B, SDAD1, PLAA, LACTB, OGT, HACL2, CSTF1, GNAS, ELAC2, GDI1, NCDN, TMEM43, ATAD3A, NADK2, LOC102724159, OGFR, PARVA, PKN1, ARIH1, POLR2A, UAP1, TUBB6, GTPBP4, LAS1L, ASNS, UBE3A, TTC4, TRIP12, MRPL39, DCTN4, NCLN, COPS4, COPG2, PDLIM1, ELP1, CLPB, LYAR, AKAP12, NSUN4, MCMBP, MRPS9, NME7, EHD4, TFG, NAE1, CTNND1, UCHL5, PMPCA, CTPS1, PPP1R8, AIFM2, PPM1F, ASCC3, GPKOW, CDK9, GLG1, POFUT1, CEP43, AKAP8, AUP1, TJP1, DHCR24, DNM2, DEK, NUP37, ATXN10, HERC5, BRIX1, DCTN1, HSPA14, NUP98, GTF3C1, NPLOC4, PC, HGS, SEC61A1, PFKM, CEP131, MRPS35, EIF3M, RECQL, ATP2B1, NCAPG, SEC23A, PRKACA, MTHFD1L, WDR3, AP3B1, CPSF7, HELLS, POP1, TUBA1C, SURF4, VTA1, ERAL1, PMPCB, NOP56, IPO9, STT3A, DCPH1, BICD2, NCKAP1, LBR, UNC45A
